Source: Rummagene, which extracts columns of genes from supplementary tables. Genes are given as human symbols even where the study used another organism, and not in the table's order.

Genes (255): ABI1 ABI3 ABLIM1 ABLIM3 ACAP2 ADD1 ADSS1 AFAP1L2 AKAP1 ALB ALDH3A2 ANKRD17 ANKS1A ANKZF1 ANLN AP3D1 APBB1IP APBB2 ARFGAP2 ARFIP1 ARHGAP21 ARHGAP24 ARHGAP5 ARHGDIA ARHGEF12 ARHGEF6 ARPC1B ARVCF ATP1A1 ATRX ATXN2 BASP1 BAZ1B BCAP29 BEND3 BIN1 BRD1 C2CD5 CAP1 CARS1 CASP3 CAVIN1 CAVIN2 CDC37 CDS2 CNOT1 CPNE1 CSK CTDP1 DAG1 DAPK1 DAPK2 DCX DDX1 DDX3X DDX5 DOCK10 DOCK7 DOCK8 DSTN DYNC1LI2 EDC4 EEF1B2 EEF2 EEF2K EGFR EIF4ENIF1 EIF4G1 EIF4H EIF5B ENO1 EPB41 EXOC2 EXOC7 F10 FAM120A FARP1 FGA FKBP4 FMNL1 FRY FRYL GAPVD1 GCN1 GMPS HCLS1 HDAC4 HECTD1 HEPH HIP1 HMOX1 HNRNPA2B1 HNRNPA3 HNRNPM HSPD1 IKZF1 ILK INPP5F IQGAP2 IQSEC1 IWS1 KANSL3 KIAA0930 KIAA1217 KIF3A KLC4 LARP1B LARP4 LMNA LNPEP LRWD1 LSM14A MADD MAGI3 MAP1A MAP1S MARCO MAST2 MAST3 MDH1 MFAP1 MIEF1 MIOS MON2 MOV10 MTHFD1 MYH11 MYL9 MYLK MYO9A NANS NCAM1 NDRG1 NPM1 NSD2 NUCKS1 NUCLEOLIN OCIAD1 OSBP2 OTUD4 PA2G4 PAK2 PBRM1 PDE1C PDGFRA PDLIM7 PDS5B PEAK1 PHF2 PHF3 PHLDB2 PIK3C2A PIK3R1 PLEKHA2 PNPLA7 POLA1 PPHLN1 PPP4R2 PRKAA1 PRKD1 PRKD3 PRPF4 PTPN12 PXN RAB22A RAE1 RALBP1 RAN RANBP3 RAPGEF1 RAPH1 RASSF2 RBL2 RBM26 RBM39 RBMX RBSN RCC1 RELCH REPS1 RFTN1 RIPOR2 ROCK1 RPL31 RPS3 RPS6 RPS6KB1 RRBP1 RREB1 RSL1D1 RUVBL1 SAMSN1 SCRIB SEC24B SERPINF2 SF3B1 SFSWAP SLC12A4 SNX1 SORBS2 SPAG9 SPATS2L SPEN SPTBN1 SQOR SRGAP3 SRP72 SRPK2 SRRM1 SRSF6 SSR3 STK10 STMN1 STX7 SUN2 SUPT6H SYNPO2 SZT2 TACC3 TAF1 TAGLN2 TAOK1 TCEA1 TDRD3 THOC2 TIMM44 TKT TLE3 TNS1 TOP1 TRA2A TRIO TRIP12 TTC7B TXNDC9 UBA2 UBR5 USP19 USP24 USP6NL USP7 UTRN VDAC1 VDAC2 VPS13D WAPL WASF2 WDR20 WDR37 YWHAE ZC3H13 ZEB2 ZFYVE16 ZRANB2 ZZEF1
Column: 41598_2020_72311_MOESM1_ESM.xlsx-Table_S6-Unnamed_7
Caption: identified on 2,853 proteins, of which 6,343 sites of 2,407 proteins were quantified (Table **S1**)  Supplementary Information 1

Genes (295): ABI1 ABI3 ABLIM1 ABLIM3 ACTR10 ADD1 ADNP ADSS1 AFAP1L2 AHNAK AKAP1 AKAP8 ALDH3A2 AMPD3 ANK1 ANKRD13A ANKRD17 AP3D1 APBB2 ARFIP1 ARHGAP15 ARHGAP21 ARHGAP25 ARHGAP5 ARHGEF7 ARID4A ARPC1B ARVCF ATF7IP ATG16L1 ATP1A1 ATRX ATXN2 BASP1 BAZ1B BCAP29 BRD1 CALM1 CAP1 CAP2 CASK CAVIN1 CAVIN2 CCNL2 CDC37 CDC5L CDS2 CHEK1 CLASP1 CLIP1 CNN3 CNOT1 CPNE1 CSNK1E DAPK2 DDX5 DENND3 DHX36 DOCK9 DTWD1 DYNC1LI1 DYNC1LI2 EDC4 EEF2 EEF2K EEPD1 EGFR EI24 EIF4E EIF4ENIF1 EPB41 EPB41L2 EPB41L3 EPRS1 ERC1 ERP29 EXOC2 EXOC7 FAM120A FARP1 FGA FMNL1 FN1 FOXK1 FXR1 GAPVD1 GIGYF2 GSN HBB HDAC4 HEATR5B HECTD1 HIP1 HIRA HMGN5 HNRNPDL HNRNPM HS1BP3 HSPA4 HSPA4L HTT IL16 INPP5F INTS10 IQGAP2 JAKMIP1 KANSL2 KANSL3 KDM3B KIAA1217 KIF3A KLC4 LARP1B LARP4 LCP1 LEO1 LIMA1 LIMD2 LMNA LRBA MACF1 MADD MAP1A MAP1S MAP3K5 MARCO MDH1 MFAP1 MIEF1 MIOS MPRIP MTHFD1 MTMR12 MYH11 MYL9 MYLK MYO18A MYO9B NF1 NFATC2 NIBAN1 NPM1 NSFL1C NUCKS1 NUCLEOLIN NUP93 OCIAD1 ODF2 OSBP2 OTUD4 PA2G4 PALLD PBRM1 PCYT1A PDE1C PDGFRA PDHA1 PEAK1 PECAM1 PFKP PHF2 PHF3 PI4KA PIK3C2A PIK3CG PIK3R1 PIKFYVE PIP5K1A PLEKHA2 PLEKHA5 PLPP2 PNPLA7 POLA1 POLR1F PPP1CB PPP2R5C PRDX1 PRKAA1 PRKD1 PRKD3 PRP4K PRPF4 PSMD1 PTPN12 PTPN6 PTPRA PTPRC PUM2 PXN QKI RAB22A RAB3IL1 RABGEF1 RAI14 RALBP1 RAN RANBP3 RAPGEF1 RASSF2 RB1 RBBP6 RBM25 RBM26 RBM39 RBM5 RBMX RBSN RELCH REPS1 RFTN1 RIN3 RIPOR2 RNH1 RPL18A RPL31 RPRD1A RPS3 RPS6 RPS6KB1 RREB1 RUVBL1 SCRIB SEC24B SENP1 SEPTIN7 SERPINF2 SF3B1 SFSWAP SGTA SMARCA2 SMC3 SNX1 SNX9 SORBS2 SPEN SPTAN1 SPTBN1 SQOR SRGAP3 SRRM1 SRSF7 STAT3 STMN1 STX7 SUPT6H SYN2 SYNCRIP SYNM SYNPO2 SYTL3 SZT2 TAOK1 TBC1D5 TDP1 TDRD3 TES TFG TGFBR2 THOC2 THOC5 THRAP3 TJP1 TKT TLN2 TPP2 TPR TRA2B TRIO TRIP12 TSC2 U2SURP UBA2 UBN1 UBR5 UBXN7 URI1 USP10 USP24 USP6NL UTRN VDAC2 VPS13D WAPL WBP4 WDR20 WDR37 WDR43 XPO6 YWHAE ZC3H13 ZEB2 ZFYVE16 ZMYND8 ZNF687 ZRANB2
Column: 41598_2020_72311_MOESM1_ESM.xlsx-Table_S7-Unnamed_7
Caption: identified on 2,853 proteins, of which 6,343 sites of 2,407 proteins were quantified (Table **S1**)  Supplementary Information 1

Genes (254): ABI1 ABI3 ABLIM1 ABLIM3 ACTR10 ADNP ADSS1 AFAP1L2 AHNAK AKAP1 AKAP13 ALB ALG5 AMPD3 ANK1 ANKRD17 AP3D1 ARFGAP2 ARHGAP15 ARHGAP21 ARHGAP25 ARID4A ATG16L1 ATP1A1 ATXN2 BAZ1A BAZ1B BCAP29 BRAF CALM1 CAP1 CASK CASP3 CCNL2 CDC37 CDC5L CDS2 CHEK1 CMTR1 CNN3 CPNE1 CSDE1 CSNK1E DDX5 DENND3 DHX36 DYNC1LI1 DYNC1LI2 EDC4 EEF2 EEF2K EEPD1 EGFR EI24 EIF3J EIF4E EIF4EBP1 EIF4G1 EIF4H ENPP4 EPB41 EPB41L2 EPB41L3 EPRS1 ERCC6L EXOC2 F10 FAM120A FGA FGD5 FN1 FNBP4 FOXK1 FRYL FXR1 GCN1 GIGYF2 HBB HDAC4 HEATR5B HEATR6 HIP1 HMGN5 HNRNPDL HNRNPM HS1BP3 HSPA4L HTT IKZF1 IL16 INPP5F JAKMIP1 KANSL2 KDM3B KIAA0930 KIAA1217 KIF3A LARP1B LARP4 LCP1 LEO1 LIMD2 LMNA LNPEP LRBA MADD MAP1A MAP1S MAP3K5 MAST3 MCM3 MTHFD1 MTMR12 MTOR MYL9 MYO18A MYO9B NANS NEXN NF1 NPM1 NSD2 NSFL1C NUCLEOLIN NUP93 ODF2 OSBP2 OTUD4 PA2G4 PAK2 PALLD PBRM1 PDE1C PDHA1 PEAK1 PECAM1 PEPD PFKP PHF2 PHLDB2 PIK3C2A PIK3CG PIKFYVE PIP5K1A PLEKHA2 PLEKHA5 POLA1 POLR1F PPP1CB PPP1R12A PPP2R5C PRKCB PRKCD PRKD1 PRKD3 PRNP PRP4K PSMD1 PTPN12 PTPN6 PTPRC PUM2 PXN QKI RAE1 RAN RANBP10 RANBP3 RAPGEF1 RASSF2 RB1 RBBP6 RBM26 RBM5 RBMX RIN3 RIPOR2 RNH1 RPL18A RPL31 RPS3 RPS6KB1 RRBP1 RREB1 SAMSN1 SCRIB SEC24B SENP1 SEPTIN6 SEPTIN7 SERPINF2 SF3B1 SFSWAP SGTA SLC12A4 SMARCA2 SMARCA5 SNX17 SNX9 SORBS2 SPECC1 SPEN SPTAN1 SPTBN1 SRGAP3 SRSF7 STAT3 STK10 STMN1 STX7 SUPT6H SYN2 SYNCRIP SYNPO2 SYTL3 SZT2 TACC2 TBC1D5 TDP1 TDRD3 TES TFG THOC2 THRAP3 TJP1 TKT TNRC6B TPR TRA2B TRAF2 TRIO TRIP12 UBA2 UBN1 UBXN7 USP10 USP6NL VDAC2 VIPAS39 VPS13D WBP4 WDR20 WDR33 WDR43 WDR75 YBX1 YWHAE ZC3H13 ZC3H6 ZC3HC1 ZEB2 ZMYND8 ZRANB2 ZZEF1
Column: 41598_2020_72311_MOESM1_ESM.xlsx-Table_S8-Unnamed_7
Caption: identified on 2,853 proteins, of which 6,343 sites of 2,407 proteins were quantified (Table **S1**)  Supplementary Information 1

Genes (14): IFIH1 IKBKG IRAK2 IRF7 IRF8 MAP3K7 MAPK14 MYD88 NFKB1 TBK1 TRAF3 TRAF6 TRAM1 TRAM2
Column: 41598_2020_72311_MOESM1_ESM.xlsx-Table_S9-Unnamed_4
Caption: identified on 2,853 proteins, of which 6,343 sites of 2,407 proteins were quantified (Table **S1**)  Supplementary Information 1

Paper: PMC7499213
